Paper: PMC7321885 (part 5 of 6)
Source: Rummagene, which extracts columns of genes from supplementary tables. Genes are given as human symbols even where the study used another organism, and not in the table's order.

Column: mmc2.xlsx-CD4TH17-names
Genes (979): AAK1 ABI3 ABRACL ACAA2 ACADVL ACAP1 ACP1 ACTB ACTG1 ACTN4 ACTR2 ACTR3 ADA ADH5 ADRM1 ADSS2 AGPAT5 AHR AKAP13 AKIRIN2 ALDOA ALG5 ALOX5AP ANAPC11 ANAPC16 ANKRD28 ANXA1 ANXA2 ANXA5 AP2M1 AP2S1 APBB1IP APRT AQP3 ARF3 ARF6 ARGLU1 ARHGAP18 ARHGDIB ARL3 ARL6IP4 ARL6IP5 ARL6IP6 ARLN ARPC1B ARPC2 ARPC3 ARPC5 ARPP19 ARRB2 ATF7IP2 ATP10D ATP11B ATP1B3 ATP5F1A ATP5F1B ATP5F1C ATP5F1D ATP5F1E ATP5MC2 ATP5MC3 ATP5ME ATP5MF ATP5MG ATP5MGL ATP5MK ATP5PB ATP5PF ATP5PO ATP6AP2 ATP6V0B ATP6V0E1 ATP6V1D ATP6V1F ATP6V1G1 B2M BABAM1 BACC1 BAD BAX BBLN BHLHE40 BIN2 BLOC1S1 BLOC1S2 BMAL1 BNIP3L BRK1 BSG BST2 BTF3 BUB3 BZW1 C11orf58 C12orf75 C1GALT1 C1orf122 CA2 CALCOCO2 CALM1 CALM3 CAMK4 CANX CAP1 CAPG CAPN1 CAPN2 CAPZB CASP4 CAT CBX3 CCDC107 CCDC167 CCL20 CCL5 CCNDBP1 CCNG2 CCNH CCNI CCR6 CCSER2 CCT7 CCT8 CD2 CD247 CD3D CD3E CD3G CD40LG CD47 CD48 CD5 CD52 CD53 CD58 CD6 CD63 CD69 CD74 CD82 CD83 CD96 CD99 CDC123 CDC37 CDC42 CDC42SE2 CDC73 CDV3 CEBPB CEBPD CELF2 CEP57 CERK CFAP97 CFL1 CHCHD10 CHCHD2 CHMP2A CHN1 CHST11 CIB1 CIRSR CITED2 CKLF CLEC2B CLEC2D CLIC1 CLIC3 CLNS1A CMC2 CMPK1 CMTM3 CMTM6 CNPY2 COMMD7 COMMD8 COPB1 COPE COPS6 COPS8 COPS9 COPZ1 CORO1A COTL1 COX14 COX20 COX4I1 COX5A COX6A1 COX6B1 COX6C COX7A2 COX7B COX7C COX8A COXFA4 CPNE1 CPNE3 CPNE7 CRELD2 CREM CSDE1 CSF2 CSTB CTNNBL1 CTSB CTSD CTSH CTSL CXCR4 CXCR6 CYBA CYC1 CYRIB DAD1 DAPK2 DBI DBNL DCTN2 DCTN3 DDRGK1 DDT DDX24 DECR1 DEF6 DEGS1 DEK DGUOK DHRS7 DIAPH1 DNAJB6 DNAJC1 DNAJC15 DNAJC3 DNPH1 DOCK2 DOCK8 DPM3 DPP4 DPP7 DR1 DRAP1 DSTN DUSP4 DUSP5 DUT DYNLL1 DYNLT1 DYNLT3 ECH1 ECHS1 EDF1 EEF1D EFHD2 EID1 EIF1AY EIF2S2 EIF3D EIF3E EIF3H EIF3I EIF3J EIF3K EIF3L EIF3M EIF4E2 EIF4G2 EIF5 EIF5B EIF6 ELF1 ELOB ELOC ELOVL5 EMB EMC3 EMC4 EMC7 EML4 ENO1 ENSA ENTPD1 ENY2 EPC1 ERN1 ERP29 ESD ESYT1 ETF1 ETFA ETFB ETHE1 EVI2A EVI2B EVL FAM50A FARS2 FBXL3 FBXO7 FBXW5 FERMT3 FGFR1OP2 FIBP FIS1 FKBP11 FKBP1A FKBP3 FKBP5 FKBP8 FLNA FNBP1 FTH1 FURIN FXYD5 FYB1 G3BP1 G3BP2 GABARAPL2 GADD45G GALM GAPDH GDE1 GDI2 GHITM GIMAP5 GLIPR1 GLMN GLO1 GLRX3 GLUL GMFG GNA15 GNAI2 GNAI3 GNAS GNB2 GNG2 GNG5 GNLY GOLGA7 GPR108 GPR171 GPR183 GPR34 GPR65 GPSM3 GPX1 GPX4 GRAP2 GSDMD GSPT1 GSTK1 GSTO1 GSTP1 GTF3A GUK1 GYG1 GYPC GZMA GZMB H1-10 H2AZ2 H2BC12 HCLS1 HCST HIF1A HIGD2A HINT1 HLA-B HLA-DPA1 HLA-DPB1 HLA-DQA2 HLA-DQB1 HLA-DRA HLA-DRB1 HLA-DRB5 HMGB1 HMGB2 HMGN1 HMOX2 HNRNPA2B1 HNRNPC HNRNPDL HNRNPK HNRNPM HNRNPR HNRNPUL1 HOPX HOXB2 HPGD HPS1 HSBP1 HSD17B10 HSD17B11 HSP90B1 IAH1 ICAM3 ID2 IDH2 IDH3G IDS IFI16 IFI27L2 IFI44 IFITM2 IGBP1 IL12RB1 IL17A IL17F IL22 IL26 IL2RG IL4I1 IL7R IRS2 ISCU ISG15 ITGA1 ITGA4 ITGAE ITGB1 ITGB7 ITM2A ITM2B IVNS1ABP JAK1 JAML JOSD2 JPT1 JTB JUN KDELR2 KIAA0319L KIF20B KIF5B KLRB1 KMT2E KPNA3 KRT10 KTN1 LAMTOR2 LAMTOR5 LAPTM5 LAT LCK LCP1 LDHB LDLRAD4 LEPROTL1 LGALS3 LIMS1 LMAN2 LMO4 LPIN2 LPXN LSM3 LSM7 LSP1 LST1 LTB LUZP1 LY6E LY9 LYPLA1 MACROH2A1 MAF MAP1LC3B MAP2K1 MAP3K4 MAP3K8 MAPRE1 MAST4 MBNL1 MCAM MCL1 MCM6 MDH1 MDH2 MEA1 MED10 METTL23 METTL9 MFHAS1 MFNG MGAT4A MICOS10 MICOS13 MIS18BP1 MLF2 MMADHC MMP24OS MOB1A MORF4L1 MOSPD3 MPC1 MPC2 MPRIP MRPL10 MRPL34 MRPL54 MRPS6 MSC MSN MT2A MTCH1 MTDH MYADM MYDGF MYH9 MYL12A MYL12B MYL6 MYO1F MZT2A MZT2B NAA10 NAA38 NAA50 NACA NAP1L1 NAP1L4 NBL1 NCOR1 NDUFA1 NDUFA11 NDUFA12 NDUFA13 NDUFA3 NDUFA6 NDUFB10 NDUFB11 NDUFB2 NDUFB3 NDUFB5 NDUFB7 NDUFB9 NDUFC2 NDUFS5 NDUFS7 NDUFS8 NDUFV2 NECAP2 NEDD8 NEK7 NFKBIA NFKBIZ NFU1 NICOL1 NINJ1 NMRK1 NOP10 NR3C1 NSA2 NSD3 NTRK2 NUDT14 NUSAP1 NUTF2 NXT1 OCIAD2 ODF2L OLA1 ORMDL1 OSBPL8 OST4 OSTC OSTF1 OXNAD1 PA2G4 PAG1 PAK2 PAPOLA PARP8 PAXX PBX4 PBXIP1 PCBP1 PCBP2 PCNP PDCD1 PDCD10 PDCD4 PDCD6 PDCL3 PDE3B PDE4D PDIA3 PDIA6 PDZD11 PEBP1 PELO PERP PET100 PFDN5 PFKFB3 PFN1 PGK1 PGLYRP2 PHAX PHLDA1 PHPT1 PIM3 PIN1 PKIG PKM PLAAT4 PLGRKT PLIN2 PLPP1 PLRG1 PNISR PNRC1 POLR1D POLR2G POLR2J POLR2L POLR3GL PPA1 PPARG PPDPF PPIB PPP1CA PPP1R12A PPP1R18 PPP1R7 PPP4C PPP4R2 PRDX3 PRDX5 PRDX6 PRELID1 PRKAR1A PRKCH PRMT9 PRPF38B PRPF40A PSENEN PSMA1 PSMA4 PSMA7 PSMB1 PSMB2 PSMB3 PSMB6 PSMB7 PSMB8 PSMB9 PSMC3 PSMC4 PSMC5 PSMD13 PSMD14 PSMD4 PSMD8 PSME1 PSME2 PSMF1 PSMG2 PSTPIP1 PTPN13 PTPN22 PTPN7 PTPRC PTRHD1 PUF60 PYCARD PYURF QPCT QTMAN RAB18 RAB1A RAB27A RAB5IF RAB6A RAB7A RAB8B RABAC1 RABGAP1L RAC1 RAC2 RACK1 RAD21 RALA RALY RAN RAP1A RAP1B RASAL3 RASSF5 RB1CC1 RBBP4 RBL2 RBM17 RBM3 RBMS1 RBPJ RBX1 RDX REEP3 REEP5 REL REST REX1BD RGL4 RGS1 RGS10 RGS2 RHEB RHNO1 RHOA RHOC RHOF RNF115 RNF139 RNF149 RNF167 RNF181 RNF19A RNF213 RNF7 RNH1 RO60 ROGDI RORA RPL12 RPL23 RPL26 RPL27 RPL28 RPL29 RPL30 RPL31 RPL35 RPL35A RPL36A RPL36AL RPL37 RPL37A RPL4 RPLP0 RPLP1 RPN2 RPS11 RPS12 RPS13 RPS19 RPS23 RPS24 RPS27A RPS4Y1 RPS5 RPS6KB2 RPSA RSL1D1 RTN4 RUNX2 RWDD1 S100A10 S100A11 S100A4 S100A6 SAMSN1 SARAF SCP2 SCRN2 SDHD SEC11A SEC61B SEC61G SEC62 SELENOH SELENOT SERF2 SERP1 SET SF3B5 SH2D2A SH3BGRL3 SH3GLB1 SH3KBP1 SIGIRR SIRPG SKAP1 SKP1 SLAIN2 SLC25A3 SLC25A5 SLC25A6 SLC4A7 SLC7A5 SLTM SMAP1 SMARCC2 SMARCE1 SMC3 SMCO4 SNF8 SNRPB SNRPB2 SNRPD3 SNRPF SNX6 SNX9 SON SP100 SP140 SPCS1 SPCS2 SPCS3 SPOCK2 SPRY1 SPSB3 SPTY2D1 SQOR SRGN SRI SRP14 SRP72 SRP9 SRRM1 SRSF2 SRSF5 SRSF9 SS18L2 SSB SSBP4 SSNA1 SSR1 SSR3 SSR4 STAT4 STING1 STK17A STK17B STMP1 STN1 STOM STRAP STUB1 STXBP2 SUB1 SUCLG1 SUMO1 SUMO2 SUMO3 SUPT4H1 SYTL1 SYTL2 TAGLN2 TALDO1 TANK TAP1 TAPBP TAX1BP1 TBC1D10C TBCA TBCB TBXAS1 TC2N TCEA1 TCF25 TENT5C TERF2IP TESC TEX264 TGFB1 TGIF1 THOC7 THRAP3 TIFA TIMM17B TIMP1 TLN1 TM2D3 TMA7 TMBIM6 TMCO1 TMED10 TMED2 TMED3 TMEM123 TMEM126B TMEM147 TMEM14B TMEM14C TMEM156 TMEM160 TMEM165 TMEM167A TMEM170A TMEM219 TMEM230 TMEM248 TMEM50A TMEM59 TMEM9B TMF1 TMIGD2 TMSB4X TNFAIP3 TNFRSF25 TNFSF10 TNFSF12 TNFSF13B TOMM7 TPI1 TPM3 TPM4 TPT1 TRADD TRAM1 TRAPPC1 TRAPPC6A TRAT1 TRIR TRPS1 TSEN54 TSPO TUFM TWF2 TXN UBA52 UBE2A UBE2D2 UBE2D3 UBE2K UBE2L3 UBE2L6 UBE2N UBE2V2 UBL5 UBXN4 UCP2 UFC1 UQCRB UQCRC2 UQCRFS1 UQCRH UQCRQ USP36 USP8 VAMP2 VAMP8 VCF1 VDAC1 VDAC2 VIM VMA22 VPS28 VPS29 WAS WDR1 WDR83OS WIPF1 XRCC6 XRN2 YAF2 YBX1 YIPF5 YWHAB YWHAH YWHAQ YWHAZ YY1 ZBTB1 ZC3H12A ZC3H13 ZC3H15 ZCCHC10 ZCRB1 ZEB2 ZFAND5 ZFAND6 ZFP36L2 ZNF207 ZNF267 ZNHIT1 ZNRF1

Column: mmc2.xlsx-CD4CXCL13-names
Genes (974): AASDHPPT ACADVL ACAP1 ACTB ACTG1 ACTR2 ACTR3 ADD3 ADGRG1 ADI1 ADPRM ADSL AGFG1 AGPAT2 AGPAT5 AHI1 AHR AHSA1 AIM2 AKAP13 AKAP5 AKIRIN2 AKR1B1 AKR7A2 ALDOA ALKBH7 ALOX5AP ANAPC11 ANAPC16 ANKRD12 ANKRD28 ANKRD35 ANKRD44 ANKRD55 ANXA5 ANXA6 ANXA7 AP2M1 AP3S1 APBB1IP APEX1 APOBEC3H APRT ARAP2 AREG ARF1 ARF5 ARGLU1 ARID4B ARID5A ARID5B ARL3 ARL6IP1 ARL6IP4 ARMH1 ARPC1B ARPC2 ARPC3 ARPC5 ARRDC1 ASH1L ATF7IP ATP2A2 ATP5F1A ATP5F1B ATP5F1C ATP5MC2 ATP5MC3 ATP5ME ATP5MF ATP5MJ ATP5PB ATP6AP2 ATP6V0E1 ATP6V1E1 ATP6V1F ATRAID ATRX ATXN1 BAG3 BANF1 BATF BBLN BBX BCAP31 BCAS3 BHLHE40 BLMH BLOC1S2 BNIP3L BRK1 BRMS1 BSG BST2 BTF3 BTG3 BTLA BUD23 C11orf58 C12orf57 C19orf53 C2orf69 C3orf38 CACYBP CALM2 CALR CAMK1 CANX CAP1 CAPN7 CAPZA2 CAPZB CARHSP1 CARS1 CASP4 CASP6 CBLB CCDC159 CCDC28A CCDC50 CCDC6 CCND3 CCNI CCNL1 CCSER2 CCT4 CCT8 CD164 CD2 CD200 CD226 CD247 CD28 CD2BP2 CD37 CD3D CD3E CD3G CD4 CD40LG CD53 CD59 CD6 CD7 CD84 CD9 CD96 CD99 CDK6 CDO1 CDV3 CEBPB CELF2 CFAP20 CFL1 CFLAR CGAS CGGBP1 CH25H CHCHD2 CHIC2 CHMP2A CHMP4A CHMP5 CHN1 CIAO2B CIB1 CIRBP CITED2 CKS2 CLK1 CLNS1A CLPP CLU CMAS CNBP CNIH1 CNOT6L CNPY2 COA1 COMMD10 COMMD4 COPE COPS6 COPZ1 COQ10B COQ4 CORO1B COTL1 COX14 COX6A1 COX6B1 COX6C COX7A2 COX7B COX8A COXFA4 CPM CREB1 CREG1 CSDE1 CSNK1A1 CSNK2B CTLA4 CTSB CTSD CUTA CXCL13 CXCR4 CYBC1 CYSLTR1 CYTIP DAD1 DAPK2 DAPP1 DARS1 DBI DCK DCXR DDIT4 DDRGK1 DDT DDX24 DDX39B DDX5 DEAF1 DEDD2 DEK DGUOK DHX15 DLD DNAJA2 DNAJA4 DNAJB14 DNAJB4 DNAJC1 DNAJC15 DNAJC7 DNAJC8 DOCK8 DPP7 DRAM2 DTHD1 DUSP1 DUSP4 DUSP5 DUT DYNLL1 DYNLRB1 ECH1 ECHDC2 ECHS1 EDF1 EEF1A1 EEF1D EEF2 EID1 EIF1AY EIF3E EIF3F EIF3H EIF3I EIF3K EIF3L EIF4A2 EIF5 EIF5B ELF1 ELF2 ELL2 ELMO1 ELOB EMB ENSA ENTPD1 EPC1 EPSTI1 ERG28 ERGIC3 ERH ERN1 ETFB ETS1 ETV7 EVI2A EVI2B EVL EWSR1 FAAP20 FABP5 FAM107B FAM177A1 FAM3C FAM43A FBLN7 FBXO32 FDFT1 FGL2 FIP1L1 FIS1 FKBP1A FKBP5 FKBP8 FNBP1 FNBP4 FOXN2 FSAF1 FURIN FXYD5 FYB1 FYN G0S2 GABPB1 GADD45G GALM GAPDH GAPVD1 GCC2 GDE1 GDI2 GEM GET3 GGNBP2 GGPS1 GIMAP4 GIMAP7 GK GLCCI1 GLIPR1 GLUL GMFB GMFG GNG4 GNG5 GOLGA4 GOLGA7 GPBP1 GPR171 GPRIN3 GPSM3 GPX1 GPX4 GRAMD1A GRB2 GRSF1 GSKIP GSTO1 GTF2A2 GTF2H5 GTF3A GYPC GZMM H2AZ1 H2BC12 HADHB HAGH HAUS1 HBS1L HERPUD1 HIF1A HIGD2A HIPK2 HLA-A HLA-C HMGB1 HMGB2 HMGN1 HMGN3 HMHB1 HMOX2 HNRNPA0 HNRNPA1 HNRNPA2B1 HNRNPA3 HNRNPC HNRNPH3 HNRNPK HNRNPLL HNRNPU HP1BP3 HSD17B7 HSP90AA1 HSPA1A HSPA1B HSPA2 HSPA4 HSPA5 HSPA6 HSPA8 HSPB1 HSPD1 HSPE1 HSPH1 HTATSF1 ICA1 ICAM3 ID2 IFI16 IFI27L2 IFITM1 IFITM2 IFNG IGFL2 IL6ST IL7R IMMT IPCEF1 IQGAP1 IQGAP2 IRAG2 ISCU ITGA4 ITGAE ITGB2 ITK ITM2A ITPA ITPKB ITPR1 JARID2 JTB JUNB KAT6B KIAA0319L KIF5B KLF6 KLHL42 KLRB1 KRTCAP2 LAGE3 LAMP1 LAMTOR1 LAMTOR3 LAMTOR4 LAMTOR5 LAPTM4A LAPTM5 LBH LIMS1 LMAN2 LMO4 LMO7 LPAR6 LRBA LRRC8D LSP1 LTAP1 LYST MACROH2A1 MAF MAGEH1 MAL MAP3K8 MAP4K1 MAPRE1 MARK3 MAT2B MATR3 MBNL1 MCUB MDH1 MEA1 MEAF6 MED30 METTL23 METTL8 MFAP1 MFHAS1 MICOS10 MID1IP1 MIF MINDY2 MIS18BP1 MOB1A MOB4 MORF4L1 MPC2 MPG MPHOSPH8 MPRIP MRFAP1 MRPL18 MRPL20 MRPL3 MRPL41 MRPL57 MRPS12 MRPS21 MS4A6A MSI2 MSN MSRA MT-ATP6 MT-CO1 MT-ND4 MT1X MT2A MTHFD2 MYCBP2 MYDGF MYH9 MYL12B MYL6 MYL6B MYLIP N4BP2L2 NAA50 NAB1 NAP1L1 NAP1L4 NBN NCK1 NCOA7 NCOR1 NDFIP2 NDUFA10 NDUFA13 NDUFAF3 NDUFB5 NDUFB9 NDUFS7 NDUFS8 NDUFV2 NEDD8 NELL2 NFKBIA NFYC NHP2 NIN NINJ2 NIPSNAP2 NKTR NMB NME3 NMRK1 NPDC1 NR3C1 NSMCE1 NUCB1 NUCKS1 NUDT16 NUDT21 OAZ1 OCIAD1 ODF2L OFD1 OGA OLA1 OSBPL8 OST4 OXA1L OXNAD1 P2RX5 P4HB PAG1 PAK2 PAPOLA PARK7 PARL PARP1 PASK PDAP1 PDCD1 PDCL3 PDE3B PDE7B PDIA6 PEBP1 PFDN1 PFDN5 PGAM1 PGLS PGM2L1 PHB2 PHLDA1 PHLDA2 PHTF1 PHTF2 PIK3IP1 PIN1 PKM PLAAT3 PLAAT4 PLEKHF1 PLEKHF2 PLGRKT PLIN2 PLK2 PLPP5 PMAIP1 PMF1 PNISR PNKP PNN PNPLA8 POLD4 POLR2E POLR2G POLR2K POLR2L POMP POP5 POR PPCS PPDPF PPHLN1 PPIA PPIB PPM1B PPP1CC PPP1R12A PPP1R2 PPP1R7 PPP2CA PPP2R3C PPP4C PQBP1 PRCP PRDM1 PRDX1 PRDX5 PRDX6 PRKAG1 PRKCH PRMT2 PRPF38B PRR13 PSAP PSMA4 PSMA7 PSMB1 PSMB2 PSMB3 PSMB5 PSMB8 PSMD13 PSMD4 PSMD8 PSME1 PTGER4 PTGR1 PTMS PTP4A2 PTPN1 PTPN13 PTPN2 PTPRC PTRHD1 PVALB PYURF RAB11B RAB1A RAB27A RAB28 RAB7A RAB9A RABGAP1L RAD21 RALA RAN RANBP1 RASAL3 RASD1 RBCK1 RBM3 RBM8A RBMS1 RBMX RBPJ RCSD1 RDH10 RER1 RESF1 RETREG1 REX1BD RGS1 RGS10 RGS16 RGS2 RHBDD2 RHOA RHOB RHOC RHOH RIC8A RICTOR RIPK2 RNASET2 RNF115 RNF130 RNF181 RNF19A RNH1 ROMO1 RORA RPA3 RPAIN RPL10 RPL12 RPL15 RPL18A RPL22 RPL22L1 RPL23 RPL29 RPL4 RPL6 RPL7 RPL7A RPL9 RPLP0 RPLP1 RPN2 RPS10 RPS11 RPS2 RPS23 RPS24 RPS26 RPS3A RPS4X RPS6KA3 RPS7 RPS9 RPSA RRS1 RSBN1 RSBN1L RSRC2 RTF2 S100A11 SAFB2 SAP18 SARAF SCAF11 SCP2 SDCBP SDHC SDHD SEC11A SELENOH SELENOM SELENOT SERF2 SERPINB1 SERPINH1 SERTAD1 SESN1 SESN3 SETD5 SF3B2 SFXN1 SGK1 SH2D1A SH3BGRL SH3BGRL3 SHKBP1 SIAH2 SIGIRR SINHCAF SIRPG SKP1 SLA SLAIN1 SLAIN2 SLC20A1 SLC25A3 SLC25A5 SLC25A6 SLC35H1 SLC4A7 SLFN5 SLTM SLU7 SMAP2 SMARCA2 SMARCA5 SMARCE1 SMC3 SMC4 SMCO4 SNAP47 SNRNP40 SNRPD2 SNX17 SNX5 SNX6 SNX9 SOCS1 SOD1 SON SP100 SPCS1 SPCS2 SPCS3 SPOCK2 SPON2 SPRY1 SRGN SRI SRP14 SRP9 SRPK2 SRPRA SS18 SSR2 SSR4 ST13 ST3GAL1 STAT3 STING1 STIP1 STK16 STK17A STK4 STMP1 STOM STT3B STUB1 STX11 SUCLG2 SUMO1 SUPT3H SUPT4H1 SYF2 SYNCRIP SYPL1 SYT11 TAF1D TAF9 TAGAP TANK TAP1 TARS3 TBPL1 TBXAS1 TCTN3 TDG TESC TGIF1 TGOLN2 TGS1 THADA THRAP3 TIFA TIGIT TIMM8B TIMMDC1 TIMP1 TLK1 TLN1 TMA7 TMBIM6 TMCO1 TMED10 TMED2 TMED9 TMEM123 TMEM131L TMEM134 TMEM140 TMEM14B TMEM14C TMEM167A TMEM179B TMEM216 TMEM230 TMEM243 TMEM245 TMEM256 TMEM258 TMEM50A TMEM59 TMEM70 TMEM87A TMPO TMSB10 TMSB4X TNFAIP8 TNFRSF18 TNFRSF4 TNFSF10 TNFSF8 TOMM5 TOPORS TOX TOX2 TP53BP2 TP53INP1 TPI1 TPM3 TPR TRA2B TRABD2A TRAPPC1 TRAPPC3 TRAT1 TRIM13 TRIR TRMT112 TSC22D1 TSC22D3 TSC22D4 TSHZ2 TSPAN13 TSPAN14 TSPAN5 TSPO TSPYL2 TSTD1 TTC33 TUBA3D TUFM TWF2 TXK TXNIP TXNL1 TYW5 UBA2 UBB UBC UBE2E3 UBE2I UBE2K UBE2L3 UBE2N UBL5 UBXN1 UBXN4 UCP2 UGCG UNG UPF3A UQCRC2 UQCRH UQCRQ USF2 USO1 USP3 UTRN VAMP5 VAMP8 VCF1 VDAC2 VOPP1 VSIR WASF2 WBP2 WDR33 WDR54 WDR83OS WIPF1 WNK1 WTAP XRCC6 YTHDC2 YWHAB YWHAQ ZAP70 ZBED2 ZBTB16 ZC3H7A ZC3H8 ZEB2 ZFAND2A ZFP36 ZFP36L2 ZMYM5 ZMYND8 ZNF22 ZNF281 ZNF326 ZNF331 ZNF706

Column: mmc2.xlsx-CD4MITO-names
Genes (799): ABCA3 ABCA7 ABCB9 ACTR3B ACVR1C ADAM19 ADCY7 ADGRE2 ADGRF3 ADHFE1 AFF1 AFF4 AGO1 AGRN AIRIM AKAP17A AKAP8L AKT1 ALDH16A1 ALMS1 AMT ANAPC7 ANGEL2 ANK3 ANKFY1 ANKLE2 ANKMY1 ANKRD13A ANKRD28 ANKRD36 ANKRD36C ANKS3 ANKZF1 ANLN AP2A1 AP3S2 APBA2 APOL1 ARAP1 ARHGAP44 ARHGEF18 ARHGEF5 ARID2 ARMC2 ARSG ATAD2B ATG13 ATM ATP10A ATP8B1 ATP8B2 ATP9B AVIL B3GAT2 B3GLCT BACH2 BAG4 BASP1 BBS10 BBS4 BCL6 BDH1 BGLAP BICRA BICRAL BLTP3A BMP4 BRAT1 BRF1 BRICD5 BRPF3 BUB1B C1RL C21orf58 C2CD2 C2CD4C C6orf62 C8orf44-SGK3 CA11 CA5B CACNA1A CACNB2 CAGE1 CAPN10 CAPN15 CAPS CARF CARM1 CARS2 CASD1 CASK CASP2 CC2D1B CCDC30 CCDC88B CCHCR1 CCL13 CCNL2 CCNP CD69 CDC14A CDC6 CDCA8 CDK19 CDK20 CDK3 CDKL3 CENPL CENPT CEP152 CEP164 CEP95 CES4A CFL2 CGA CHAF1B CHCHD6 CHDH CHN2 CKAP4 CLASP2 CLASRP CLCN7 CLK2 CLMB CLMP COL5A1 COQ10A COQ3 CPAP CPEB2 CPSF7 CPT1A CREBBP CRISPLD2 CRTC2 CSKMT CTNNA1 CTRL CUL9 CXCL3 CXXC5 CYP2R1 CYTH3 D2HGDH DBF4B DCAF16 DCLRE1C DCUN1D1 DDI2 DENND3 DGKA DGKD DGKH DGKI DHX33 DHX37 DIS3L DLG3 DLST DMGDH DNAJC13 DNAL1 DNASE1 DNMBP DRC8 DST DUSP1 DUSP7 DVL2 DYRK1A E2F5 EBLN2 EDC4 EDN3 EEF1AKMT3 EEF2K EEPD1 EFCAB13 EGR1 ELMO2 ELMOD3 EME2 EMP1 ENGASE ENKD1 EP300 EPB41 EPM2A ERBB3 ERCC8 ESF1 ESR2 ESYT2 ETFBKMT ETV1 EVA1C FAM111B FAM169A FAM185A FAM20B FAM234A FANCD2 FANCG FAR1 FASN FASTKD1 FBF1 FBRS FBXL13 FBXL18 FBXL2 FBXL8 FBXO36 FBXW4 FCHO2 FER FGF18 FGFR1 FHIT FHOD1 FILIP1L FLVCR1 FNBP1L FNDC3A FNDC9 FOS FOSB FOXRED2 FRS2 FTSJ3 FURIN FUS FUT2 GADD45B GADD45G GALNT10 GAS6 GATAD2B GGA1 GIMAP8 GINS3 GINS4 GKAP1 GLS GNL3L GNRH1 GOLGA1 GOLGA8A GOLGA8B GPA33 GPAM GPR87 GPSM1 GRK4 GSDMA GSDMB GSTO2 GTF2H2C GTF2IRD2B GTF3C4 GTPBP2 H2AC16 H2BC26 H3C1 H4C1 HABP4 HDAC4 HDAC7 HDHD5 HEATR6 HIC2 HIP1 HIP1R HMBOX1 HOMER1 HOMER2 HPCAL4 HPS4 HS6ST1 HSF4 HSH2D ICAM4 IER2 IER5L IFFO1 IFIT3 IFITM3 IFTAP IGLL5 IL11RA IL13 IL17RA IL17RB IL1A IL23R INAVA INF2 INO80B INPP5D INTS1 INTU IPO4 IQCN IRGQ ITGA10 ITGA6 ITGAV ITPR3 JAKMIP2 JMJD8 JUN JUNB JUND KANK2 KBTBD7 KCNC3 KCTD12 KIAA0753 KIDINS220 KIF5C KIFC2 KISS1R KLC4 KLF2 KLF6 KLHL42 KMT2C KNG1 KNOP1 KRT14 KSR2 L3MBTL3 LAMB3 LARP1 LARP4B LAT2 LATS2 LDHC LENG8 LGALS3BP LGALS4 LIN52 LINS1 LMF1 LNX2 LONP2 LRFN4 LRP6 LRPPRC LRRC34 LRRC46 LRRC57 LRRC58 LRRC69 LRRC7 LSM12 LTB4R LTBP3 LY6G5B LY86 LYG1 MAK16 MAML3 MAN2A2 MAP1S MAP3K10 MAPK11 MAPK8IP3 MAPKAPK2 MAPKBP1 MAU2 MBD3 MBOAT1 MCAM MCC MCRIP2 MCU MDM4 MED1 MED13L MEF2D METAP1D METTL22 METTL25B MFSD2B MICALL1 MINK1 MKS1 MLLT11 MME MMP9 MMS22L MND1 MOB3B MOK MRNIP MRTFA MSANTD3 MST1 MT-ATP6 MT-ATP8 MT-CO1 MT-CO2 MT-CO3 MT-CYB MT-ND1 MT-ND2 MT-ND3 MT-ND4 MT-ND4L MT-ND5 MTA1 MTA2 MTOR MTRFR MYBL1 MYH7B MYO1D MYPOP NACA2 NAPSA NBEAL2 NBPF14 NBPF9 NCAPH2 NEFM NFATC2IP NFATC3 NFKB1 NFKBIA NFKBID NFKBIZ NFXL1 NHSL3 NICN1 NLGN2 NLN NLRC5 NOL6 NOMO2 NOSTRIN NOXA1 NPEPL1 NPIPB4 NPIPB5 NR1H3 NR4A2 NSUN4 NSUN6 NTN5 NTNG2 NUDT8 NUP107 NUP188 NUP205 NUP62CL OAF OLFML3 ORC6 OSGEP OSGEPL1 PABPC1L PABPC3 PAGR1 PAIP2B PALB2 PAM16 PAN2 PARP15 PATJ PATZ1 PAWR PCED1A PCLAF PDE1B PDE4C PDLIM4 PDLIM7 PES1 PGAM5 PGBD4 PHACTR4 PHETA1 PHF12 PIDD1 PIEZO1 PIF1 PIGL PIK3C2A PIK3CB PIK3CD PIKFYVE PITPNM1 PLCB2 PLCH2 PLCL1 PLEC PLEKHA8 PLK3 PLPP2 PLXNA1 PNISR POLB POLG2 POLM POLR1C POM121C POMGNT2 POMT1 PPFIA1 PPP1R13L PPP1R15B PPP2R3B PPP2R5B PPP4R1 PRKAB2 PROK2 PROS1 PSEN2 PTBP2 PTCH2 PTK6 PTPDC1 PTPN13 PTPN23 PUS10 PYGM QPCTL RAB11FIP3 RAB11FIP4 RAD18 RAD54B RAI1 RALGPS2 RANBP6 RAP1GAP2 RAPGEF2 RAPGEF6 RASGEF1B RASGRP3 RBM15 RBM33 RBM6 RCCD1 RDH5 RELL2 REM2 RETSAT RFNG RFX1 RIC1 RIC3 RIC8B RICTOR RILPL1 RIMOC1 RIPOR3 RNF135 RNF175 RNF216 RNF220 RNF8 RPAP1 RPS6KA3 RUFY3 S100A2 S100B S100P S1PR3 SACS SAMD15 SAMD4A SCAMP1 SCD SCNN1D SEC31B SEMA4F SERINC5 SESTD1 SETD1B SFI1 SGSH SGSM2 SH2B3 SKIC2 SLC10A1 SLC10A3 SLC11A2 SLC15A3 SLC17A3 SLC25A23 SLC25A28 SLC2A14 SLC2A4RG SLC3A1 SLC49A4 SLC4A8 SLC6A20 SLC9A7 SLC9A8 SMAD5 SMARCD1 SMCHD1 SMG1 SMG7 SMIM10 SMIM13 SNX22 SNX27 SOCS5 SORL1 SPAG4 SPDYA SPINDOC SPTBN5 SREBF2 SRSF10 SRSF12 SRSF7 SSH1 ST3GAL3 STAT3 STAT6 STIM2 STKLD1 STPG1 STX16 SUSD5 SYCP2 SYMPK SYNGAP1 SYT5 SYVN1 SZT2 TADA2A TAF10 TAF2 TAF4B TAGLN TAMALIN TARS2 TAS2R14 TATDN2 TBC1D10B TBC1D9B TBL1X TBX6 TCAF1 TCAF2 TCF20 TCF4 TCN2 TDRKH TECPR1 TELO2 TEPSIN TESK1 TFAP2E THRA TIMP2 TINCR TLE4 TLR1 TLR6 TMC4 TMC8 TMEM106B TMEM161A TMEM168 TMEM209 TMEM229B TMEM259 TMEM260 TMEM53 TMEM63A TMEM88 TMEM94 TMTC3 TNFAIP2 TNFRSF10D TNFRSF13C TNKS TNRC6C TOM1L2 TOR1AIP2 TP53I11 TPCN1 TPM2 TRAPPC11 TRAPPC14 TRERF1 TRIM24 TRIM28 TRIM56 TRRAP TSC1 TSC22D3 TSLIG3B TSNARE1 TSPAN3 TSPAN4 TSPYL4 TTC21B TTC9 TTLL10 TTLL3 TTPAL TUG1 TULP2 TULP4 TYSND1 UGGT1 UPF1 UPK3BL1 UQCC1 URB1 URGCP USF1 USHBP1 USP19 USP24 USP44 USP46 UTP25 VILL VPS39 WAC WASHC4 WDR24 WDR31 WDR36 WDR37 WDR70 WDR73 WDR86 WWC3 XPO4 XYLB XYLT2 YEATS2 YJU2B YME1L1 ZBED4 ZBTB18 ZBTB20 ZBTB26 ZBTB41 ZBTB44 ZBTB5 ZC3H7B ZCCHC14 ZDHHC20 ZDHHC23 ZFP14 ZFP28 ZFP69B ZFP91 ZMYM3 ZNF19 ZNF202 ZNF224 ZNF296 ZNF3 ZNF302 ZNF324 ZNF324B ZNF335 ZNF35 ZNF417 ZNF426 ZNF444 ZNF449 ZNF490 ZNF493 ZNF496 ZNF514 ZNF550 ZNF569 ZNF581 ZNF592 ZNF598 ZNF600 ZNF605 ZNF609 ZNF669 ZNF671 ZNF687 ZNF701 ZNF714 ZNF808 ZNF827 ZNF90 ZNG1B ZRANB3 ZSCAN18 ZSWIM4 ZSWIM8 ZSWIM9

Column: mmc2.xlsx-CD4HSP-names
Genes (944): AAAS ABHD10 ABHD17B ABHD3 ACADM ACOT4 ACP5 ACSL3 ACTA2 ACTB ACTR3C ACTR8 ACVR1 ACYP1 ADAT2 ADI1 ADK AGTRAP AHSA1 AK9 AKAP5 AKIP1 AKR1A1 AKTIP ALAD ALDH9A1 ALG6 AMIGO2 ANAPC13 ANAPC16 ANKRA2 ANKRD10 ANKRD26 ANKRD37 ANKS1B ANTKMT AP1G2 AP3B1 APBA3 APOBEC3C APOLD1 ARB2A ARHGAP15 ARID4A ARID5B ARK2N ARL6IP6 ARPC5L ARRDC3 ASCC1 ATAT1 ATF3 ATF7IP2 ATG2A ATG5 ATP13A3 ATP1B1 ATP5F1E ATP5ME ATP5MF ATP6V0A1 ATP9B AZIN1 B2M B3GNT2 B3GNT5 BABAM1 BAG2 BAG3 BANF1 BATF BAX BBC3 BCAS2 BCL10 BCL2A1 BCL2L1 BIN2 BIRC3 BKGD BOD1 BST2 BTG3 BTLA BTN2A2 BTN3A2 BTRC C11orf58 C15orf61 C17orf67 C1orf52 C21orf91 C22orf39 C2orf69 C3AR1 C3orf38 C8orf33 C9orf85 CA11 CACYBP CADM1 CALHM2 CALM3 CAMTA1 CARD16 CARHSP1 CASP1 CAT CBR1 CBX3 CCDC117 CCDC18 CCDC28A CCDC32 CCDC51 CCDC59 CCDC66 CCDC71L CCDC90B CCL20 CCM2 CCR8 CCS CCT3 CCT4 CCT6A CD2 CD27 CD274 CD320 CD58 CD69 CD70 CD74 CD79B CD83 CDC42EP3 CDC5L CDC73 CDK4 CDKN1B CDKN2A CDKN2C CEACAM1 CENPC CENPM CETN3 CFAP97 CGAS CHCHD1 CHCHD7 CHMP4A CHMP5 CHMP7 CHORDC1 CHRNA5 CHTOP CHURC1 CIAO2A CIAPIN1 CISD3 CKAP2 CKLF CKS2 CLEC11A CLEC2D CLEC7A CLK1 CLK4 CLN5 CLPP CMC1 CNPPD1 CNTRL COA3 COA6 COA8 COMMD3 COMMD6 COPA COPS2 COPS7A COPZ1 COQ10B CORO1B COX17 COX5A CPEB4 CPNE2 CRTC2 CSF1 CSK CSTB CSTPP1 CTNNAL1 CTSC CTTNBP2NL CUL9 CWC22 CWF19L2 CXCL10 CXCR3 CYB5A CYB5B CYCS DAPP1 DAXX DBP DCAF5 DCP1B DCP2 DCTN1 DCTN5 DCUN1D5 DDAH2 DDIT3 DDX1 DDX5 DDX55 DDX60L DEDD DEDD2 DENND1C DENND2D DENND4C DEPP1 DGKE DGLUCY DHPS DIMT1 DNAAF2 DNAAF4 DNAJA1 DNAJA4 DNAJB1 DNAJB2 DNAJB4 DNAJC24 DNAJC9 DNMT1 DNPH1 DOK2 DPM2 DPY19L1 DRC2 DRC9 DTNBP1 DTWD1 DUSP1 DUSP12 DUSP16 DUSP28 DUSP4 DYNC1I2 DYNLL1 EBAG9 ECHDC1 EDF1 EEF1AKMT1 EEF1E1 EEPD1 EGR1 EIF1AY EIF4A2 EIF5A2 ELOB EMC9 EML2 EPSTI1 ERCC6L2 ERI1 ERN1 ETFDH FABP5 FAM114A2 FAM13A FANCG FANCL FARS2 FARSA FAS FBXL12 FBXO4 FBXO8 FBXW11 FGFR1OP2 FIP1L1 FKBP14 FKBP4 FLOT1 FOS FOXP3 FRG1 FRMD4B FTL FUCA2 FXYD7 GABARAP GADD45A GADD45G GALM GARIN2 GBP2 GBP3 GBP4 GBP5 GCA GCNT1 GDAP2 GEM GGCT GIPC1 GLA GLRX GLTP GMNN GMPR2 GNA15 GNG5 GNG8 GNPDA1 GON7 GPATCH11 GPBP1 GPN1 GPX1 GRPEL2 GSK3B GTF2A2 GTF2H2 GTF3C6 GXYLT1 H2AC6 H2AX H2BC5 H3-3B H3C4 HADHB HAT1 HAUS1 HAUS7 HAVCR2 HCCS HDIP1 HERC5 HERPUD1 HIKESHI HILPDA HINT2 HLA-A HLA-DQA1 HLA-DRB1 HLF HMCES HMGB2 HMOX1 HNRNPA2B1 HNRNPH3 HNRNPLL HNRNPU HPS4 HS2ST1 HSD17B7 HSP90AA1 HSP90AB1 HSPA1A HSPA1B HSPA1L HSPA2 HSPA4 HSPA6 HSPA8 HSPB1 HSPD1 HSPE1 HSPH1 HTATIP2 HYCC1 HYPK ICA1 ICAM1 ID2 ID3 IDH1 IDH3A IDI1 IER3 IFI44 IFI6 IFIT2 IFIT3 IFNAR2 IFT25 IGFLR1 IKZF2 IKZF4 IL10 IL10RA IL10RB IL16 IL1R1 IL1R2 IL21R IL32 IL33R IMMP1L ING2 INIP INPP1 INTS12 IRF2 IRF3 ISG15 ISG20 ITFG1 ITGAE JAKMIP1 JAKMIP2 JKAMP JMJD6 JUN KCNN4 KDM5B KIF20B KIN KLC1 KLC2 KLF6 KLHL20 KLHL24 KRABD5 LACTB2 LAIR2 LAS1L LASP1 LAX1 LAYN LCP2 LDAF1 LEPROT LGALS1 LGMN LIMA1 LMBRD1 LPAR6 LPXN LRBA LRCH4 LRIF1 LTA LTB LY6E LY75 LYPLAL1 LYRM2 LYSMD2 MAD1L1 MAGEF1 MAGEH1 MAN1A2 MANEA MAP1LC3B MAP3K7 MAP7D3 MAPK6 MAT2B MCCC2 MCRS1 MDH1 MDK MEAF6 MED7 METTL21A METTL25B METTL8 MGAT1 MIB1 MICAL2 MIIP MITD1 MKNK1 MLH3 MLKL MOB2 MOB3A MOB4 MORF4L2 MOSPD1 MPLKIP MPZL3 MRPL13 MRPL18 MRPL24 MRPL41 MRPL42 MRPL43 MRPL46 MRPL51 MRPL55 MRPS11 MRPS18C MRPS31 MRPS5 MRPS6 MSMO1 MSRB1 MT1E MT1F MT1X MT2A MTA3 MTERF2 MTERF4 MTFP1 MTHFS MTIF3 MTLN MTM1 MUC12 MVB12A MX1 MXD1 MYL12A MYLIP NAA16 NAA38 NABP1 NAGA NBEAL2 NCF4 NCK1 NDFIP2 NDUFA11 NDUFA5 NDUFAF4 NDUFB1 NDUFB3 NDUFS1 NDUFS8 NECAP1 NEDD1 NEU1 NFAT5 NFKBIE NFYB NGRN NKIRAS2 NKRF NLRP3 NMI NMT2 NOL8 NOP10 NPEPPS NR4A1 NRBF2 NRROS NSL1 NSRP1 NSUN5 NT5C NTAQ1 NTHL1 NUB1 NUDC NUDCD3 NUDT6 NUFIP1 NUMB NUP42 NXPE3 OAS1 OASL OAZ1 OCEL1 OCIAD2 ODF2L OMA1 ORAI3 OSM OST4 OSTM1 OTUD1 OTULIN OXNAD1 P2RX5 PABIR1 PARN PARP14 PARVG PCED1B PCID2 PCNP PDCD6 PDK2 PDP1 PECR PELI1 PFDN2 PFDN4 PFN1 PHF11 PHF14 PHF21A PHLDA1 PI4KB PIGG PIGK PIGU PIK3C3 PIK3R3 PIN1 PIN4 PLD3 PLEKHF1 PLIN2 PLK2 PLPP5 PMAIP1 PMVK PNISR PNKD POC5 POLG2 POLK POLR2B POMC PPIE PPIL3 PPIP5K2 PPM1K PPOX PPP1R15A PPP1R18 PPP1R2 PPP1R21 PPP2R2A PPP2R3C PRDM2 PRDX1 PRDX3 PRELID2 PRKACB PRR13 PRRG4 PRXL2B PSMA6 PSMC1 PSMD1 PTGES3 PTGIR PTP4A1 PTPN6 PTPRCAP PTPRE PTPRN2 PTTG1 PUS7L PXK PYHIN1 RAB10 RAB11A RAB2A RAB30 RAB33A RABEPK RAC2 RAD17 RAD51C RANBP3 RARS1 RASSF7 RBM27 RBM39 RBM7 RBPJ RCSD1 RDX RECQL REXO2 RFC4 RFXANK RGL4 RGS1 RGS14 RGS2 RHOB RHOT2 RMDN1 RND1 RNF5 RNFT1 RPAIN RPF1 RPL26L1 RPL39L RPS19BP1 RPS27L RPS29 RRS1 RSRC2 RTCB RTKN2 RTP4 RUVBL2 RXYLT1 S100A4 S100A6 SAMD9 SAMD9L SAP18 SAP30 SAT1 SCAI SCAND1 SCOC SELENOW SELL SENP1 SENP7 SERF2 SERINC3 SERPINH1 SETD7 SETDB2 SFR1 SFT2D1 SGPP2 SGTB SHC1 SHISA5 SHLD1 SIRPG SIT1 SKIC3 SLAMF1 SLC12A6 SLC25A17 SLC25A19 SLC25A38 SLC25A43 SLC26A2 SLC35A1 SLC35B3 SLC35E3 SLC39A10 SLC44A2 SLC6A6 SLC9A9 SLIRP SLX9 SMAD2 SMC4 SMC6 SMIM30 SMIM7 SMS SNAP23 SNF8 SNRNP27 SNRNP40 SNX13 SNX3 SOD1 SOX4 SP100 SP110 SP140 SPATS2 SPATS2L SPIN2B SPOUT1 SPTY2D1 SRFBP1 SRP14 SRP54 SRPK1 SRSF3 SRSF7 SS18L2 SSB ST13 STAM STAMBP STAU2 STIP1 STK38L STN1 STX11 STX4 STX7 STYX SUMO2 SUPT20H SUPT7L SUPV3L1 SVBP SYT11 TACC1 TACO1 TAF11 TAF12 TAF7 TAGAP TASL TATDN1 TAX1BP3 TBC1D10A TBC1D10C TBC1D17 TBC1D4 TBCB TBX21 TCEAL4 TCEAL8 TCF20 TCP1 TFB1M THAP1 THEM4 THOC7 THYN1 TIA1 TIFA TIGIT TIMM8B TIMMDC1 TINF2 TIPE2 TM2D2 TMCO1 TMCO4 TMED5 TMEM126B TMEM128 TMEM18 TMEM183A TMEM204 TMEM223 TMEM60 TMEM69 TMEM9 TMSB10 TNF TNFAIP8 TNFRSF18 TNFRSF1A TNFRSF4 TNFRSF9 TNFSF10 TNFSF13B TNFSF14 TNIK TOLLIP TPP1 TPR TRA2A TRA2B TRAF1 TRAF3IP3 TRAP1 TRAPPC6B TRIB2 TRIM16 TRIM22 TRIM26 TRIM32 TRMT112 TRMT1L TSC22D1 TSC22D4 TSEN34 TSG101 TSLIG1 TSPYL2 TTC32 TTC9C TTF2 TUBA1C TUBB TXN TXNDC9 TXNIP UBB UBC UBL5 UCP2 UGP2 ULBP2 UNC50 UPF2 UPP1 UQCC3 UQCRB UROD USP14 USP25 USP35 USP51 UTP15 UTP6 VAMP8 VCF1 VPS26A VPS29 VPS50 VRK1 VWA5A WAPL WBP2 WDR53 WRAP73 XAF1 YIPF1 YIPF4 YPEL2 YWHAB YWHAH ZBED5 ZBTB11 ZBTB38 ZC3H12A ZC3H8 ZCCHC7 ZCRB1 ZFAND2A ZFC3H1 ZFP36L1 ZFP62 ZMYM5 ZMYM6 ZNF101 ZNF232 ZNF281 ZNF397 ZNF414 ZNF460 ZNF524 ZNF638 ZNF706 ZNF764 ZNF790 ZNF831 ZNHIT6
